Paper: PMC11103783
Gene lists read by software from the paper's tables and supplementary files (Rummagene). Names were converted to human gene symbols, whatever the organism studied; row order is not kept.

Column: mmc1.pdf-6-Targeting_Gene; mmc2.pdf-27-Targeting_Gene
Genes (6): GAPDH, NKX2-5, POU5F1, SOX2, PAX6, NANOG
